Paper: PMC3765218
Gene lists read by software from the paper's tables and supplementary files (Rummagene). Names were converted to human gene symbols, whatever the organism studied; row order is not kept.

Column: 1471-2164-14-557-S2.xlsx-qRT-PCR_Primers-Additional_File_2_Primers_used_for_qRT-PCR_Analysis
Caption: volume (containing 1 μg of total DNase-treated RNA, 1 μl of 100 μM oligo dT**2**)  Additional file 2Description of the primers used for the qRT-PCR analysis. A Microsoft Excel file containing a single work sheet “Primer information” provides the gene symbol, gene name, forward and reverse primer sequences, GenBank accession and amplicon size (bp) for each primer used for qRT-PCR analysis  Click here for file
Genes (37): A2M, CMKLR1, RARRES2, SERPIND1, SREBF2, SCD, ATRN, BCO2, PPARA, PDK4, NAMPT, PROC, F2, ADIPOR1, FASN, TXNIP, BCO1, SERPINE2, SREBF1, RXRG, PLIN2, PPARG, PPARD, SOD3, DIO1, SLC2A1, PRKAB2, F9, PRKAG1, GPRC5C, LPL, DIO3, ANXA5, RBP4, RETSAT, ADIPOQ, ANGPTL4

Column: 1471-2164-14-557-S6.xlsx-Lipid_Metabolism-Unnamed_1
Caption: “Coagulation System” (7 genes), “Acute Phase Response Signaling” (15 genes) and “Intrinsic Prothrombin Activation” (**6**)  Additional file 6IPA annotated DE genes in their molecular and cellular function. This Microsoft Excel file contains two worksheets: “IPA Summary” presents nine functional categories of DE genes found in abdominal fat of the FL and LL chickens that are related to “Lipid Metabolism”. This worksheet provides the biological function, P-values of over-representation, the number of genes, and a gene list for each functional category. Four of the functionally annotated groups (bold type) are expanded in the second worksheet “Lipid Metabolism” to include protein ID, gene symbol, and log2 expression ratio (FL/LL)  Click here for file
Genes (52): STARD3, FDXR, RGS3, NTRK2, SLCO1A2, CERS2, SLC51A, SEC14L2, ODC1, AOX1, IRS1, ACAT2, PSAP, SERINC2, INPP5E, HSD17B2, TLR3, CYCS, RARRES2, ADH5, PLTP, PHYH, LRP1, NR5A1, HEXB, PLG, FASN, HSD17B6, APP, CASP1, RBP4, NT5C2, AGT, ALB, FABP1, PITPNC1, SPHK1, ANG, CNBP, NPC2, CXCL12, FSHR, GBA1, CYP2E1, GLA, HSD17B7, SERPINA1, GDF9, ADH1C, DLD, PRPF19, F2

Column: 1471-2164-14-557.nxml--Symbol; 1471-2164-14-557.pdf-17-Symbol
Caption: NR5A2 and the activation (orange lines and symbols) of an additional eight transcription factors (NR1H**4**)  Transcriptional regulators of genes that control the divergence of abdominal fatness in FL and LL chickensCEBPACEBPBCREB1NR0B2NR1H2NR1H3NR1H4NR5A2PPARAPPARDPPARGPPARGC1BRXRASREBF1SREBF2THRATHRB
Genes (17): PPARGC1B, SREBF2, PPARG, SREBF1, THRB, PPARA, NR1H4, THRA, PPARD, NR1H2, NR0B2, CREB1, NR5A2, NR1H3, CEBPB, RXRA, CEBPA

Column: 1471-2164-14-557.pdf-14-Symbol
Genes (39): ACAT1, THBS2, SERPIND1, ANG, RARRES2, SCD, TXNIP, LCAT, RBP4, CPB2, INSIG2, FADS2, F9, ADIPOQ, ANGPTL4, CFD, ATRN, MVD, CPM, SREBF1, HMGCR, AGT, BCO1, FGA, A2M, FASN, PLG, APOA1, G6PC1, DHCR7, NAMPT, APP, CFB, F2, SERPINA1, LPL, ADH1C, PROC, BCO2

Column: 1471-2164-14-557.pdf-15-EHHADH
Genes (5): HSD17B4, GAMT, HADHB, IRS1, HSD17B6

Column: 1471-2164-14-557-S5.xlsx-Canonical_Pathways-Canonical_Pathways_in_Abdominal_Fat_of_FL_and_LL_Chickens
Caption: The top canonical pathways identified by IPA (Additional file **5**)  Additional file 5IPA canonical pathways in abdominal fat of FL and LL chickens. A Microsoft Excel file containing a single worksheet “Canonical Pathways”. The top of the worksheet provides the canonical pathway, P-value associated with over-representation and ratio (number of genes present in dataset/number of known genes assigned to that pathway in the Ingenuity® Knowledge Base. Below the summary, a table for each canonical pathway provides the gene symbol and log2 expression ratio (FL/LL)  Click here for file
Genes (20): PROC, A2M, FGA, F9, MRAS, SERPIND1, COL1A1, SERPINA1, COL5A3, NRAS, RBP7, CFB, TRAF2, PLG, F2, AGT, COL10A1, RBP4, ITIH2, ALB

Column: 1471-2164-14-557-S3.xlsx-Main_Effect_of_Genotype-Unnamed_1
Caption: presented in the A × G interaction list (254 DE genes) in Additional file **3**  Additional file 3Differentially expressed (DE) gene lists. A Microsoft Excel file containing three work sheets (“Main Effect of Genotype”, “Age X Genotype Interaction” and “Main Effect of Age”) that provide information about DE genes identified as the main effect of genotype, age x genotype interaction, or the main effect of age, respectively. Each list provides the clone ID, gene symbol, gene name, Entrez protein ID, log2 ratio (FL/LL) and FDR adjusted P-value for each DE gene  Click here for file
Genes (111): MED9, THBS2, FASN, AGT, FOXRED2, HES6, ADK, GBA1, DHTKD1, SMARCA5, CYCS, SIAH2, SFTPA2, DENND2A, THOC1, HIBCH, PTPN2, TYSND1, MLNR, SERBP1, MRPS6, SERINC2, MMP21, PHGDH, WDR33, BHLHE40, CXADR, DOT1L, TMX2, ITGA8, MRPL12, CRISPLD1, FGA, MRPS12, SPHK1, TGFBR1, IPO13, FNDC1, AP1B1, GMPR, GSTA1, MSMB, AP3M2, SIGLEC1, BCS1L, ABCF3, TXLNA, IRS1, ACBD4, SEPHS2, KLC4, SULT1C4, VAMP3, COL9A2, SSBP3, TUSC2, RPL3, EMCN, ESAM, ARL4C, DNM1, NFIC, TLN1, EFEMP1, SELENOP, RPLP0, MRPS2, PECR, RABIF, RIPOR1, GEM, CDC37, EXOC5, KIRREL1, MYO5B, JAG2, NOC4L, DNAJC16, KLHL20, NID2, KARS1, ATP5F1D, KCNMA1, TERF2, LRATD1, TP53, PPIE, CHST9, CDT1, PRPF19, LUC7L2, MRAS, ZGPAT, SLIT1, ABAT, QTRT1, QDPR, DYNC2LI1, GSTA4, ESD, CASP1, VRK3, MPC2, LPCAT3, LIMS2, SEC14L2, MSMO1, EXOG, CTSL, ABCB6, UQCRQ

Column: 1471-2164-14-557-S3.xlsx-Age_X_Genotype_Interaction-Unnamed_1
Genes (211): IRF7, HSD17B7, PCLO, PRKCZ, DLX6, DHX40, ERBB3, UBE2S, KCNK1, SHMT1, XYLT2, MGAT4B, NUP107, CYC1, ZNFX1, HLA-C, RBP7, LDHB, FKBP9, RPE, PDHA1, CYP2E1, PGLYRP2, FAM114A2, MCM7, RAPGEF3, AP3S1, RPS14, SRGAP3, CPM, ITIH2, CETN3, DLST, NOL11, RAP1A, PITPNC1, AEBP1, MRPL44, USP8, PNN, ATP2B2, MXRA5, TAS1R1, CFB, NAV2, ELN, ID4, ACAT2, GLA, SCN2B, F9, TBC1D19, INPP5B, IARS2, ZNF385B, AGFG1, NIT1, SPATA18, WRN, SRSF1, TUBA4A, SLCO1A2, TMPRSS6, BHLHE40, PTTG1IP, ETV5, PIMREG, PRB3, GSTA4, SLC51A, DIO1, UGDH, ZFHX4, MPHOSPH8, PEF1, CCNL1, PTPN1, ISCA2, NCAPG, MTCH1, IFT20, CRACDL, LIMD1, CYP4A22, TNK2, NDRG4, SYPL2, STMN1, STIM1, CERS2, ATP2A2, SSR3, MTMR11, DHODH, YPEL1, ALB, RSPO4, RABGGTA, NAXD, PLG, FXR1, SLC16A7, HRG, GTPBP10, MTHFD1, CCNA2, ANG, COQ5, PHYH, RBP4, CLDN5, NR5A1, POSTN, PSMB5, USP2, SKIC2, MAB21L3, TRIM65, UNC13D, ACTA2, MT-CO3, BAIAP2L1, ST3GAL6, EMILIN1, MT-ND6, MAT1A, KCNT1, PRPF4, HYAL3, HNRNPA3, PRELP, RIDA, EXOSC9, OTOG, COL4A5, SERPINI1, HSPE1, EEF1AKMT2, ENOX2, CDKN2AIP, CREB3L3, SFT2D2, UBE2M, HAAO, SERPINA4, SERPINA1, GAMT, CPB2, KRT36, MYL1, ARID3A, IQSEC2, HPD, NOL7, SPTBN1, RNF13, NUS1, RPL19, HSD17B2, FBLN5, FMN2, DGUOK, GYS1, ESAM, TXNL1, NLK, RARRES2, EFNB1, DDX10, ATXN2, COL11A1, SERPIND1, KRTAP10-7, GXYLT2, FDXR, ADH1B, ILKAP, ECHDC2, TUBA1A, TCP1, FABP1, SMIM14, HSD17B6, FGA, SCLY, VIPR1, A2M, TMEM79, FN3KRP, PHGDH, PROC, CD5L, TASOR2, MPLKIP, FEZF2, HNRNPM, CCNI, CNOT3, RBM34, CSNK1G2, UROC1, ENPP4, CAB39L, TUT4, RAB3A, F2, RNF123, ABCF3, KXD1, PTMS, NT5C1A

Column: 1471-2164-14-557-S3.xlsx-Main_Effect_of_Age-Unnamed_1
Genes (1680): ABHD8, TSPAN5, NABP2, ZMIZ1, TMEM167A, BOC, NPRL3, MTREX, LDHA, HDAC3, SDC4, BRD1, PPIG, LRP5, TPM3, GTPBP8, FUBP1, CLCN3, MAFB, NR0B1, ERO1B, TOR1AIP1, HNRNPK, TOR1B, TIMELESS, MRPL13, RD3, VTA1, TOMM20, SLBP, PCMT1, DUSP7, MAPK8IP1, RAB3GAP1, YWHAQ, GOLGB1, SUPT5H, PNRC1, ATN1, DCTN4, MRPS26, ASS1, APOD, CLIC4, ARL8B, CDO1, HYAL3, TNPO1, VPS11, PLTP, SH3GL2, SMO, ERP44, DDB2, CDH3, ATRN, OLFML2A, ANXA6, CYP4F2, ALDH9A1, CA9, HYOU1, POSTN, ATP1B3, EIF3K, SLC2A3, PRDX6, SCN3B, ZNF512B, CHMP2B, POMGNT2, MED4, G3BP2, TMEM41B, GNS, COXFA4, ARL1, KCNAB1, CLDN9, MTMR12, DCTN1, ASPN, SEC31B, FLT1, PLXNA1, IFITM5, DCAF8, TGS1, GSTA4, USP25, SLC35F6, APOA4, PLPP6, SGIP1, SRSF11, CHMP5, CRY1, FLNB, RGS18, PTPN7, PDK2, NAP1L1, EMID1, CNN3, IRF7, EIF4E3, EIF3H, MOB1B, RHOQ, ADAMTSL2, GH1, TRAF7, CKAP4, PES1, CRNKL1, CELF2, SCOC, EPRS1, KCNN3, ALG3, CLP1, CTSA, KDM5C, INPP5F, SUGP1, SC5D, SAV1, NAGK, DOCK8, FBXO33, ARB2A, CD164, SIRT2, RHOC, SAMM50, UGT8, ANXA5, PDE7A, NT5C1B, CACNA2D2, ADCY3, CD276, ANKRD13B, B3GAT1, PKM, NGFR, FLOT1, PEX16, MED22, PRKAB1, DPM1, PCYT1A, CSTPP1, RNF152, GINS4, KLHL21, RPS14, FZD1, CCN2, SLC22A23, RNF214, IPO7, FKBP10, PPP1R15B, NCOA1, ERBB2, FOXJ1, MANBA, VARS1, GMFB, TEX261, PUM1, EPHX2, SOCS5, KCNIP3, STAT1, NMT2, SLC35C1, TRIM25, GSDMD, NAA38, TSNARE1, RCAN2, INA, CTCF, ENPP2, CAMK2N1, PGM5, FAHD2A, POPDC3, KCNA10, P4HA2, ARG1, SP5, PTGDS, PTP4A1, IPO11, KYAT3, RRP8, PRELP, ITGB8, TRAPPC14, SYTL4, LASP1, MAU2, TINAGL1, ITGB5, GLG1, ARRB1, RABGEF1, WDFY3, LRRC75B, ASH2L, EPB41, FSTL1, CHRNA4, MMP14, EPCAM, RAD51C, GSTT2, CLTRN, OTUB1, RFTN1, FAM174A, MAPKAPK3, TAF13, MRPS17, DTX3, POLR3E, COL16A1, PRPF18, DOP1B, ALG6, GJB1, NFU1, UBR2, RARA, MYO5A, VDAC3, ASPHD2, WARS1, FLNC, GLCCI1, BTG2, MDH1, VDAC1, RUNDC1, NTN1, EXTL1, TMEM237, C1orf21, KPNA3, PFKP, PARL, COMMD10, ROR2, ASPA, ARFGAP3, SPOCK2, KCNIP4, RPL6, ZNF830, VIPR1, ARHGAP20, RCC1L, SEC22A, GORAB, PCBP2, G2E3, BCKDK, ANO8, NSDHL, ZBTB18, RAB34, PTPA, COPS4, ABCB6, ARHGEF11, NKD1, NAPG, SOX7, R3HDM4, UBE2N, MIEF2, ASNSD1, SEC23B, ANXA4, KCTD20, FKBP5, SMG8, PAFAH2, TTR, CPA1, KLC1, KDM2A, E4F1, MAN2B1, MXD4, POLG, TACC1, SLC6A6, STK16, TCTA, PAFAH1B2, TRUB2, RBP3, ATP6V1G1, ELMO2, GPR85, ADD1, CYP20A1, SHANK2, PSEN2, EEF2, ACTR10, TMEM14A, TNMD, B3GNT8, EIF4G3, PPP3CA, SEMA3G, PKNOX1, ACO2, RPL7, ENC1, HABP2, AGAP3, MATN3, BCS1L, SLC29A3, SH2D1A, ITGB2, CCT4, PPTC7, MPP2, SLC44A1, WDSUB1, UBL3, NDUFS8, TTC8, UHMK1, PLA2G4B, GLB1, CCDC97, AOC3, DHRS9, H3C13, ADAT1, GNAI3, WIZ, IGFBP4, AVPR1B, GAB3, AP3S2, NANS, RXFP1, AP4B1, CTNNA2, APLP2, SDF4, ARFIP2, DNALI1, ELK3, CTBS, UBTD1, ABHD17B, LGALS3, KHSRP, FGF12, NEU3, CETN3, PRSS23, SFT2D1, GPS1, TNFRSF11B, DYNLT5, RAP2C, NOTCH2, NSD1, STMN2, P3H2, KLHL32, MCOLN1, CRLS1, GPX3, ADAMTS6, MBIP, CHRNB2, VPS37C, SOD3, LMAN2L, NRAP, GPC3, LIG1, BRD8, SH2B2, TMEM229B, TXN2, ITGAV, ACAD11, CCDC86, TNNC1, GALK2, YWHAE, SERPING1, CPSF1, AK1, LAMTOR3, MAPT, PRPF31, GABRP, VPS72, CLDN1, PMM2, RRP36, SESTD1, ITGA8, COX17, PLEKHA3, ATP9A, ZFHX3, KBTBD3, RBM25, IGF2R, RPS20, COL10A1, SNAPC3, BLZF1, PRADC1, MLEC, CTNNBL1, ARHGAP35, HDAC8, SAP130, P2RX6, ATP5F1C, AKAP1, ADNP2, TXNDC9, TBL1X, SYP, COPS7A, GFM1, AARS1, IMP4, C9orf78, NPDC1, EIF1, VEGFD, NT5C3B, CTSS, NLGN3, RASL11A, FAM162A, TRAF3IP3, TADA2A, SDE2, RAP2B, NT5C2, PFKFB4, SBDS, RNF14, SIX2, EEF1E1, LRRC8C, GAA, GLOD4, CNEP1R1, PKP2, LRRN3, ASCC2, TRIAP1, LCOR, SMG6, EPHB3, FAM120C, NELFE, TMEM185A, DUSP14, NAGPA, MANSC1, NRDC, NMD3, HDAC4, TMEM100, ORC3, MTFMT, CAMSAP1, TENT5A, MEF2B, PIEZO2, TYMS, NDUFS7, BASP1, SIK2, VPS35, MRPS31, IRS1, GATA2, PIK3IP1, SACM1L, UBE2F, DES, DISP1, CCND2, MKS1, ATP6AP2, MACF1, RBM8A, GALM, ADSS1, PCDHA12, SIDT2, EIF4G2, HBP1, AGRN, ITPKB, NEK4, TSN, OTUD5, WASF2, PLAA, HRH3, C5orf24, UBE2G1, DTD1, UPF1, ETFDH, SLMAP, RGS10, SLC16A4, GPN1, PPM1J, RBM4B, ABHD14B, PSMC1, TMEM150A, TP53BP2, SDHD, ATG9A, ZCRB1, SPSB4, CRYL1, SLC7A6OS, EPS8, CPAMD8, RNF111, MEIS1, EFEMP1, MRPL51, NMT1, MYOC, RPF2, RPL9, EVL, CHAD, DUSP12, BTG1, TIMP3, FKBP4, DYNLL2, COG8, UBAP2, STAT5A, SPSB3, FGF13, LANCL1, PCF11, ACOT7, PMPCA, MEAF6, PAG1, PIAS2, ZNF282, PCCB, TAF5, PLCL2, GHR, ADCY9, EMILIN2, PITPNB, RPS11, RUNX3, MEGF6, TIE1, STAT3, ITCH, ADAM9, XIAP, ADAM10, MLF1, NPR2, QPCTL, KCNH4, TRIO, ZFR, RNF213, VIM, IRF1, VGLL4, DRG2, ATCAY, RPIA, ETS1, HOXA10, SUCLG1, PDCD6IP, RNF208, YES1, PAPOLA, SEMA5B, ACACA, CBLN2, CTRC, CLDN11, RAB11A, PPP1R1B, KDM6A, ANKRD50, DYNC2LI1, CXXC5, SLC35D1, FADS2, AGR2, FAM50A, TMCO4, CNN2, CALM1, SLC30A1, SGF29, GID8, PHKG1, SLC7A5, RPL30, APP, COPB2, TAGLN2, ECM2, NDUFA13, QSOX1, RFXAP, MACROH2A1, PACS2, SCNN1B, MAFK, LSAMP, CELF6, MEF2D, WIPI2, CBFA2T3, CCND1, WBP2, PRODH, LGMN, GRK3, OAS3, RPL5, AFAP1L2, SCAF4, RB1, HTRA2, DUSP8, TLR3, HINT1, WSB2, BCL2L13, HLA-DRB5, SREBF1, PLCD3, TFPI2, HTRA1, SMS, COMMD4, GPC4, AP3M2, INTS2, RAB31, FABP7, CHUK, BBS7, ZNHIT6, PPP2R1A, ANAPC2, SMYD4, TRPV2, ELAPOR2, PHLDB2, RAB32, TAGLN, OSGEPL1, ARPC1A, FBXO28, P4HB, NID1, HIF1A, ELOVL5, CAPN1, ALG13, GATAD1, RAB33A, CSNK2A2, EPAS1, CTNNA1, DDX42, IPO9, STAU2, HMGCR, PPARD, SYNCRIP, CDH13, SLC39A7, ICMT, XDH, TP53, DPYSL2, GIMAP1, ANPEP, CYP3A5, NUP210L, OSBPL1A, ARPC4, IP6K1, JPT1, TNNT1, GDAP2, ZMYND11, DHCR24, SET, BMP1, RMC1, NMNAT1, LPAR2, FGF2, HARS1, PSMD11, UBXN6, LRRC57, IPO13, COL1A2, TBC1D22B, CORO2B, TNFAIP2, NR4A3, ARRDC2, VTI1A, ATP2C2, SF3A3, ACAP1, HACD3, PSMB6, PRKAB2, ACTG1, DNAJC6, TF, WASHC3, SMARCA4, NAMPT, LARP1B, KLHL28, KIFC3, ZNF250, KIFC1, GFPT2, ELMO3, TSNAX, MAP3K7, ENTREP1, ALDOC, FAM171B, SNX33, CAND1, CCDC85A, TMED3, MESD, HMCES, RIMBP2, ATP5F1A, MMD2, CHGA, SLC71A1, ATP13A2, BAG6, HSPB8, SEZ6, TMEM69, SENP5, POFUT1, FOXI2, MTA2, ABCF3, SEMA3C, EXOC7, NUP54, MRPS16, CNPPD1, PTGR3, VWA5A, PPP1R7, LRSAM1, TLR5, XPR1, PIK3R3, DPF2, PFDN4, ELP1, CCT8, SLC27A2, DCAF13, CDK2AP1, ARHGDIB, THAP9, DEGS1, LHFPL5, ARX, ABL1, ZHX2, XAB2, PDLIM7, SNCAIP, A2ML1, PPIE, MFHAS1, MB21D2, OSBPL10, GLIPR2, LIPA, HUNK, TBX19, PRRX1, XYLT2, IFT80, LSM14A, TGOLN2, MTCH1, ZEB1, GLRB, JUND, S100A10, TBK1, KLC4, MMP11, ANKRD9, AACS, POLR3F, MCTS1, SERINC1, RTF2, RC3H1, KLHL30, TMEM63B, CPOX, TUSC1, PPM1D, XXYLT1, GCAT, FIG4, AP3B2, UBE2A, DPP7, STOML2, SRP14, EIF2AK4, GPR27, NUCLEOLIN, STRIP1, WIPF2, PRPS1, SLC4A2, MED30, RASGEF1B, HNRNPM, SCN4A, ERCC3, ZMAT2, PPFIA2, RCN3, SCAMP5, IGHMBP2, TMSB4X, SNX6, RND3, RBBP4, RPS27, WFDC1, NOVA1, CAP1, KIRREL3, USP48, ARPC5, SCD5, RNF141, GORASP2, CYP27A1, XPO5, SLC29A1, ATP5PB, PABIR1, SLC32A1, PLA1A, IREB2, DUSP6, CNOT10, DPYSL4, PMS1, PQBP1, RPS2, ITIH5, PDZRN4, ST3GAL2, SEH1L, TM4SF18, TMA7, SLC27A3, OSER1, GALE, CYB5D2, LYPLA2, TXNDC17, HSDL1, AARS2, FBXO42, TMEM147, ARHGDIA, BCORL1, NPNT, CUL3, DERL2, FZD4, CEP290, FAM117A, VTN, DLST, SLF2, SH3GLB2, LAMB2, PDE4DIP, ZNF512, ZNF503, SLC38A12, ARPC1B, ETFA, CBS, CORO1C, FEZ1, KLF2, PMPCB, SLC11A2, DENND2D, FIGNL1, RGS14, OARD1, PNKP, MMD, THRAP3, SGSH, FAM20C, TST, STK17A, DYSF, TRAPPC3, POU6F1, BAG3, MFSD12, AAAS, PITPNC1, ATF1, PTPN6, ZNF572, SRPRA, UBIAD1, DNER, SLC61A1, TXNDC15, FBXW5, PDCD6, MGRN1, ITGB6, ELL, SYNPO2L, PRPF3, LRRC8B, ATP10A, UBE2I, ANKMY2, MST1, VWA1, ZNFX1, NFKBIE, CYP4F11, PNRC2, CSDE1, VPS16, ID3, TMEM170A, SPEN, DDR2, NEK9, DCTN2, KIF1A, VAMP3, HOMER3, DHRS7B, IBA57, SLC25A10, PLEKHJ1, NRP2, OSBP, NUP205, LIMK1, WDR55, EGR1, ANKRA2, ASB8, MPLKIP, DNASE1L3, KDM3A, EI24, GBP6, CNNM1, PSMA5, SLCO2B1, LAPTM5, HNRNPA0, METRNL, PLPP7, SHE, IRAK2, PAAF1, RUNX1, HADHA, KCTD17, IMPDH2, CEP70, ARIH1, CAMK2B, UPP2, MAOB, RSBN1, SLC38A2, VSNL1, MAT2A, ECHS1, ZBTB25, TMBIM1, MSTO1, DDX1, SNRPD3, HUWE1, PNPT1, ANLN, SLC35E4, SRGAP2, DPAGT1, NCBP2, SIGLEC7, PIP4K2A, MMUT, PHB1, RAPGEF2, GNPDA2, CNKSR1, CHTOP, ZNF335, AP2M1, PCK1, ATXN1, AMT, POLR3K, ADPRHL1, TLNRD1, ZEB2, PIGB, LY9, RNF138, HSD3B1, ZER1, FGFRL1, VPS4A, NUDT4, RABGAP1, KLF10, NXPE3, RPL39, XRCC1, SH2B3, CTXN1, BARX2, RTN4RL2, UCP3, PIK3CB, IRF2BP2, U2AF1, PDGFRA, CFLAR, SLC41A1, WDR20, PPRC1, RMDN3, APMAP, AMDHD1, RASL11B, ATP11B, GANAB, AKR1B1, CACNA1H, NUP42, NME2, MXD3, HADHB, CTPS2, TRIP12, SLC1A6, SCARB2, ENPP3, ATP5ME, PYGO2, SRGAP3, EBF3, GNPDA1, KCNH5, CDC50A, SPATA20, TSC1, KIF21A, GABARAP, ADIPOQ, LRFN5, HECTD1, TFG, ACY1, ZSWIM6, BDH1, GBA2, MET, METTL16, PGAM5, NUFIP2, FXYD6, TMEM50A, C8orf76, MCL1, CANX, IQCE, CYP2W1, ADAMTSL3, MPZ, GRHL2, EXD2, PARS2, BTNL3, MAT2B, SFRP2, ZFP36L1, MLIP, METTL25, CNST, ZBTB17, ADGRG1, CASD1, CCDC126, EFR3B, DNAJC2, PCBD1, SCAP, TMX2, AGTRAP, KDM7A, CISH, ALG12, SMAP2, TTC19, LAMA2, SNX3, RPS6KL1, SNRPE, TCF7L2, PDGFB, DNPEP, EIF3A, ERP29, ANKAR, NIPSNAP1, VPS4B, ENAH, PAM, TPGS1, SSBP4, EBF1, IMP3, METTL25B, ZDHHC3, CD3E, NALCN, TRPC1, ASB2, HNRNPL, TPI1, DLL4, SERPINH1, MICU2, ELOVL1, B3GALT1, SNAI2, ALOX5AP, STARD3, ALKBH5, TRRAP, C9orf85, VPS26A, KCNC3, MIGA2, RRAGD, NSMF, CLTC, ELMOD3, COL9A2, TRIM54, XBP1, TPD52, NT5M, AKTIP, RPN2, CSRP2, VASH2, ADRA2C, NFE2L1, MYO1D, AP1AR, SLC1A2, CACNA1B, MANEAL, YWHAH, ST3GAL3, MCCC2, SLC5A11, ZC3H3, IQCK, CALD1, SUOX, CNOT12, INTS13, F10, COL5A1, RHOF, FZD7, MVP, TMED10, ATP1A2, TRAPPC2, AHNAK, PRP4K, DYNC1I2, SEMA4C, SMURF2, TSPO, TULP3, CPE, FIRRM, COG3, AMER2, RCC2, LAMTOR1, SP4, HNRNPH1, TMED7, MPPE1, DOLPP1, GRN, PSMC6, PPIF, SERAC1, PLXNB3, CEPT1, ENTPD2, DCK, CHAF1B, PPA1, CADM3, SUMO3, SORD, ETF1, AGO3, SLC6A1, GLRX3, NKX6-2, PSMB1, SYN2, STK32C, SPECC1, BCL2L1, STX18, CARD19, CFAP61, NUP37, HES6, AQP3, ZFYVE27, DQX1, ELF3, PSMC4, SERPINB1, BCL2, SMIM7, FASN, RAB26, GARNL3, H2AZ2, CHST11, KCNK16, SRSF5, PSMB7, AGO1, GALNT6, TMEM59, SPSB1, APH1A, BANP, DYNLRB1, JAG1, IDH3G, ZMIZ2, LMTK1, TBC1D19, SMAD5, FILIP1, LPAR4, TIMMDC1, P4HA1, SLC38A4, ZNF207, HEXD, ACTR2, DPYSL3, LIMS1, BSCL2, SPIN1, CFAP410, KIAA1143, MED21, CDC42BPA, ELP3, RPS9, RNF215, GSK3B, SGK1, NDEL1, AARSD1, CAT, RNF166, PCGF2, ST3GAL6, RALGPS2, PRUNE1, DCTN5, CYP17A1, SLC34A2, CANT1, FAM110D, TMEM242, ADAMTS3, MAGI3, MEX3B, PANK4, ARFGAP1, MSI1, CASQ2, MID1IP1, AP1G1, LZIC, RARS1, GPR37L1, IRF2, ZBTB46, CEBPG, VPS26B, CD2BP2, SLC7A4, PPP1R12C, COLEC10, PEF1, PPP1R14B, CBARP, CAB39, SEMA4G, LMNA, CORO7, KIRREL1, FLOT2, RPL35A, PEBP1, COL15A1, ELMO1, MMRN2, GINS3, IDH1, TMEM132B, HLA-DRB1, SMAD6, DHRS13, DNAJC7, CEMIP, NPHP1, ACVR2A, AKR1B10, CYP2J2, HPRT1, DOK5, SUPT6H, CCDC102A, WIF1, ADIPOR2, PSMD3, CNOT8, SPOCK1, MTF2, SLC16A1, RMND1, ALDH2, DNAJC14, METTL18, SERBP1, SMYD3, YPEL1, ERBIN, HABP4, PDE6B, RBM12B, CFD, TGFB2, CMBL, YRDC, GPR25, EDARADD, GAS1, TRDN, SLC47A1, OSBPL11, CSMD1, TIMM44, PSMD14, PSMA7, RAB12, C22orf23, SF3B3, HPX, PSME4, STX8, CAPZB, COMMD3, SNX13, HTATIP2, IRF6, ROMO1, RIC1, POLR3D, RHOT2, SNAPC5, MAZ, SCLT1, ACVRL1, TARS1, TXNRD3, R3HDM2, WRAP53, MORF4L1, SLC23A1, ABCD3, TAOK3, COMMD7, NUDT12, NCOA7, GMDS, SETBP1, COPS3, NPTX2, AP1B1, RBMX, FNBP1, FGA, AHCYL1, DNAI2, SF3A2, PNPLA2, TAF4, EPN2, MTFR1L, COX5A, RAB8A, CKM, KIF4A, TMEM260, HECA, VDAC2, NOL9, PPP6C, COL2A1, RPS3A, STOML1, MTRF1L, C12orf43, PCNX1, COQ8A, UVRAG, FHL3, CRYM, CCDC88A, ACAD9, MBTD1, TCF25, PPP1R9A, XPNPEP3, NOMO1, CRY2, UGCG, ESRRG, HOXB2, AUTS2, DNAJA2, TMEM248, NKIRAS2, RPL23, TMEM63C, MAN1C1, MTHFD1, CSRP1, DHX57, RNF10, ACBD5, SLC16A8, PSMC5, SMARCA1, ABCA1, TM9SF2, NFKB1, SAA1, RABGAP1L, COL4A2, CLTB, GPD2, DIABLO, RPS10, RXRG, HSPE1, MORC2, TLN2, MLNR, PANK3, TMEM258, PGM2L1, MRPS7, MMP23B, LCP1, ANP32E, GPD1L, SNTA1, SASH3, RIPK1, AKAP8, VRTN, ERG28, MTO1, SURF4, ZBTB2, UGDH, AMMECR1L, SF3B2, CALCA, VASN, UNC93B1, HMOX2, COL4A6, HDDC2, WWC3, ABCA3, KIAA0319L, ERMP1, POLD2, GNB4, RPA2, DEPTOR, CDK5, VRK2, DBH, ZNF609, SMAD1, PIM1, YLPM1, CRAT, RERG, ATP6V0B, FOXN3, SYNRG, MED16, CCN1, PCSK2, GJA1, HSPG2, CITED4, ATPAF2, EFHD2, PTPRN, CYP2C8, COA3, RAB3IL1, RETREG3, SFXN2, FBXW9, NCAPH, LOXL3, FAAH2, GPR21, USP28, TUSC2, PLXND1, PRPSAP1, SEC23A, CIZ1, WSCD1, APEH, SARAF, DHX38, DLD, ABHD16A, TOR1A, ATOX1, IBTK, DHX36, PCDH18, MTCL1, MON1B, RNF121, PMM1, TMEM64, CYB561D2, IK, AIDA, NUP35, RHBDL1, ZC3H6, MAPRE2, GOSR1, NMRAL1, DKC1, NECAP1, MYH1, NBL1, NCBP1, SLC43A2, TMEM50B, PAQR7, CCAR1, BROX, TBC1D15, ATP23, HOOK1, MAP7D3, ATP6V0E1, ITGB1, GART, RHBG, PKP4, HECTD3, GSS, RPS6, ANGPTL3, VPS52, BCO2, TRAF2, COG6, SLC25A24, WIPI1, SLC27A1, OPTC, PSMC3, IFT22, RBM23, JUN, CHTF18, TXNDC11, CCNI

Column: 1471-2164-14-557-S4.xlsx-Developmental_Disorder-Unnamed_1
Caption: (7 genes, out of which 6 were up regulated in LL chickens), “Metabolic Disease” (**4**)  Additional file 4IPA summary of DE genes related to diseases and disorders. A Microsoft Excel file containing six work sheets. “Overall IPA Summary” presents a synopsis of functionally annotated diseases and disorders in abdominal fat of FL-LL chickens. This work sheet provides information on IPA functional annotation, P-value for over-representation of DE genes, a list of genes and the number of genes assigned to each biological function. Five worksheets provide annotation of DE genes listed in “Overall IPA Summary”. Each worksheet provides the Entrez protein ID, gene symbol and log2 ratio for functionally annotated groups of genes  Click here for file
Genes (32): PYGL, FSHR, GLA, QDPR, EFEMP1, APP, PDHA1, ALB, PHYH, LRP1, CASP1, TUBA4A, HPS1, GYS1, MT-ND6, SERPINA1, PSAP, THRB, ADSL, HPD, PAH, BUB3, TUBD1, GBA1, SCO1, NPC2, SPHK1, DLD, GBA2, TUBA1A, HEXB, MT-CO3

Column: 1471-2164-14-557-S4.xlsx-Hereditary_Disorder-Unnamed_1
Genes (36): SSR3, A2M, ID4, RFX4, CASP1, TOP1, SCN2B, CFLAR, RAB3A, XRCC6, IVNS1ABP, CHRNA4, AEBP1, ZNF385B, RBP4, NTRK2, PENK, ETV5, SERPINI1, SEPTIN6, LAMB1, FGA, LDHB, BHLHE40, RAP1GAP, HSPA5, APP, USP2, SLIRP, ATP2A1, ATP2B2, RERE, CYCS, CYC1, SERPINA1, TUBA1A

Column: 1471-2164-14-557-S4.xlsx-Inflammatory_Disease-Unnamed_1
Genes (7): PLG, A2M, CD163, CASP1, ALB, LRP1, F2

Column: 1471-2164-14-557-S4.xlsx-Metabolic_Disease-Unnamed_1
Genes (5): F2, ACAT2, THRB, FABP1, APP

Column: 1471-2164-14-557-S4.xlsx-Organismal_Injury_and_Abnormal-Unnamed_1
Genes (27): UNC13D, FSHR, CHRNA4, PGLYRP2, MYL1, APP, LLGL1, F2, STIM1, CFLAR, AGT, LRP1, CPB2, SPHK1, TMPRSS6, COL1A1, PROC, CXADR, VIPR1, LOX, LAMC1, RB1, FGA, THBS2, PLG, SERPINA1, PTPN1
